Paper: PMC13719790
Source: Rummagene, which extracts columns of genes from supplementary tables. Genes are given as human symbols even where the study used another organism, and not in the table's order.

Column: 10565_2026_10242_MOESM1_ESM.docx-1-Protein
Genes (23): ACAN, ACTB, ADAMTS5, CASP3, CASP9, COL2A1, DNM1L, DNMBP, GSK3B, LDHA, MFN2, MMP13, MT-ATP6, MT-CO3, MT-CYB, MT-ND2, NOX4, OPA1, PDK3, PRG4, PRRT2, SOX9, VCL

Column: 10565_2026_10242_MOESM1_ESM.docx-2-Protein
Genes (5): ACAN, COL2A1, CYCS, HK2, SDHA
